Source: Rummagene, which extracts columns of genes from supplementary tables. Genes are given as human symbols even where the study used another organism, and not in the table's order.

Genes (10): MYC FZR1 CDKN1C CCNH GADD45B GADD45A BUB1 TP53 SKP2 CDKN1A
Column: 41419_2020_Article_2487.nxml--Gene_names
Caption: To identify the downstream targets regulated by NSUN**2**  Ten of 86 differential genes enriched in cell cycle pathway of RNA-SeqGADD45BGADD45ACDKN1CBUB1MYCFZR1CCNHTP53CDKN1ASKP2

Paper: PMC7181747
